Paper: PMC13513446
Source: Rummagene, which extracts columns of genes from supplementary tables. Genes are given as human symbols even where the study used another organism, and not in the table's order.

Column: v1.xml-Table_2-Sample
Genes (9): F11, ATP5PF, F9, F2, F10, F7, F8, F3, F5
